Gene lists read by software from the paper's tables and supplementary files (Rummagene). Names were converted to human gene symbols, whatever the organism studied; row order is not kept.

Genes (17): PPP1R15A, FOSL1, VDR, KLF6, CDKN1A, PGK1, ADM, HMOX1, VEGFA, LITAF, PLAU, PLK3, NQO1, DUSP5, HPCAL1, FTH1, ARL4C
Column: NIHMS1625583-supplement-1625583_Supp_DataSet1.xlsx-Supplementary_Table_8-Gene
Caption: (Fig. 3F). The numerical individual values behind the heat map classification is provided in **Supplementary Table 3**

Genes (397): FTH1, ILF2, PTPRA, C20orf204, BTG1, C1GALT1C1, SORL1, NPNT, KIAA0040, DPY19L3, PLEKHG1, RERG, CCNL2, SLC25A1, RDH12, LYPD1, RPUSD1, FZD6, DPYSL5, RACK1, CPXM1, COL9A2, BLCAP, GADD45B, VWA3B, CHCT1, EDNRB, MAML3, CYP4V2, NIN, ZNF407, TIAM1, PDE4B, ATG13, E2F4, FHL1, LAMP5, SYT12, NPR1, CALM1, CEP192, NEXN, IFIT2, LAMB2, DSTN, G6PD, GPRASP1, GCLM, TRIM16, EMID1, RHPN1, UBASH3B, IGSF6, COL16A1, ZNF577, TANC1, CTHRC1, FHL2, ABTB3, IL17D, SYNJ1, PAN2, SDHB, NTAN1, IER5L, ISLR, SORBS1, MIB1, DOK7, SPTSSA, PNPLA3, EBI3, PPP2R2C, BCAS3, BRIP1, ARHGAP18, OTOA, VDR, ZIC5, SMIM3, ARID5A, KRT18, NQO1, B4GALT4, RGS5, LARP6, DMGDH, NHERF1, ADGRG1, SLC1A2, EPHA2, GSAP, PGK1, SYT7, CTSF, UPB1, NRXN3, SLC25A20, ATP10A, FAP, TSPAN11, STC2, FNDC5, AKAP6, CDCA7, PRPH, NFKBIE, TMSB4X, ZMYND15, ANKRD34A, MYCN, BAALC, WWOX, VOPP1, NID1, VCAN, LHX6, DHCR7, DHX37, KCTD11, HES6, FRZB, NRBP2, SLC16A14, TBX6, SUSD5, INPP5F, KIAA0825, COL13A1, NOG, EBP, ATG101, PLAU, TGFBR3L, PPP1R15A, LAMP3, GAS2, PDLIM5, ELAVL2, KCNMA1, SYTL5, ASAP1, ACVR2B, PAX8, IL6ST, TNFRSF19, MXRA7, GLG1, RAMP1, JUND, UBA7, HOXB5, RNF224, CPXM2, GSTM3, ERBB4, CCN2, ZNF558, TRIM9, ZFP36L1, TCIRG1, S1PR3, INSRR, ERRFI1, GRPEL1, C1orf21, GPC4, HMOX1, ZNF107, MATN2, TRIAP1, PLK3, FAHD2A, SPARC, CARD10, ASTN2, GNG2, FAM131B, GALNT15, EOGT, CXCL3, LITAF, CCDC34, ZNF624, KLF17, GPT, HEPACAM2, POMZP3, ST6GALNAC6, HBEGF, MBTPS1, PDZRN3, IFIH1, POMT1, CNP, ACADVL, TUBB2B, HIC1, AZIN1, KIFC2, GPR34, KLHDC8A, SERTAD1, LTBP4, CACNA1G, LGR5, BCL2L1, ZNF300, ADM, CCNI, FGF12, MAGED1, FOSL1, DSTYK, FAT1, GPX3, JUP, CAVIN2, ANK2, AJUBA, FXYD6, FN1, ITGA6, PRDX1, PDK4, COL5A3, VEGFA, COL6A2, CSGALNACT1, MCM6, SYNE4, IFT140, PRKD2, CDKN1A, CAVIN3, ERC1, STXBP1, FBN1, ROBO1, EIF5A, BBOX1, IER5, LRRN4CL, NLGN4X, PDE10A, S100B, BEST1, PADI2, TUFT1, HPCAL1, B4GALT6, KLF6, TNFSF4, IGSF8, NKX1-2, UCHL1, COL9A3, HEY1, ZNF622, NIPAL2, RGS4, CHI3L1, TCF7, TRO, CXCL1, TMEFF2, PWP2, MLF1, EPHA1, GRIA1, BMP7, SHB, IL17RD, PPIP5K1, EEF1A1, HR, SLCO4A1, GADD45A, MMACHC, CBFA2T3, FHIP1A, RNF24, ACAT2, DUSP5, ABCA7, GBF1, LASP1, TRPV4, TSPAN18, PARP3, PORCN, TNFRSF12A, C1QTNF6, PTPRD, HDAC6, MED29, PSD4, TLR5, DPT, ARPC2, ARL4C, STK36, MSANTD3, ME1, PANK3, KCTD5, STK33, MICAL1, APH1B, CKB, CUX1, PARD3, MPC1, ARG2, CUL7, CCND3, STAT5A, SLC7A4, SIN3B, CXCL2, CFAP263, HHIPL1, SAA1, PRRT3, DHRS1, FAM43A, LRMDA, KIFC3, RAB15, CENPV, LRFN1, FTL, SDC3, GGT5, ZNF33B, ATP13A2, MCF2L, TMEM97, SOCS1, TMEM184A, CILP2, ZIK1, TFF3, SEMA6A, NXT2, ZNF551, ARHGEF4, MCC, MPP4, SH3GL1, DHRS7, FNIP2, ECPAS, ELOVL6, GRM3, TEKT3, HSPH1, ANKEF1, TCTN1, PYURF, GOLGA1, MRTFB, LEF1, MYRIP, NAV1, SCD5, TKT, MGAT5B, KCNN2, MYBPC2, ANGPTL4, KAT2A, PPM1K, SMARCC2, MAGED4B, EPHX1, IGSF3, MYO7A, HPGD, DNAJB6, MID1IP1, INSIG1, MAFF, ABCA13, DHCR24, IPCEF1, MLC1, PARP4, NAA25, UBE4A, LZTS1, CARF, TRIL, ZYX, BGN, CD274, TCP1
Column: NIHMS1625583-supplement-1625583_Supp_DataSet1.xlsx-Supplementary_Dataset_1-Gene
Caption: (Fig. 3F). The numerical individual values behind the heat map classification is provided in **Supplementary Table 3**

Paper: PMC7855796
